Paper: PMC8649352
Gene lists read by software from the paper's tables and supplementary files (Rummagene). Names were converted to human gene symbols, whatever the organism studied; row order is not kept.

Column: JCLA-35-e24031-s002.xlsx-exp-methy-cor-ID
Caption: threshold of PCC < 0 and p < 0.05 (Figure 2G and Supplementary File **S2**)  Supplementary Material  Click here for additional data file
Genes (14): CAPS, CCNB2, CDKN1C, CKMT1B, CTSH, E2F2, ERMP1, ERP27, GGT6, GSTM3, KCNJ1, SCNN1A, SLFN11, STK33

Column: JCLA-35-e24031-s001.xlsx-Expression_level-Unnamed_1; JCLA-35-e24031-s001.xlsx-Expression_level-Unnamed_6; JCLA-35-e24031-s001.xlsx-Expression_level-Unnamed_11; JCLA-35-e24031-s001.xlsx-Methylation_level-Unnamed_1
Caption: DMGs led to the identification of 23 common DEGs‐DMGs (Figure 2F and Supplementary File **S1**)  Supplementary Material  Click here for additional data file
Genes (23): BST2, CAPN5, CAPS, CCNB2, CDKN1C, CKMT1B, COL9A2, CTSH, DAB1, E2F2, ERMP1, ERP27, GAL3ST4, GGT6, GSTM3, KCNJ1, MUC1, PDE1A, PNP, SCNN1A, SLFN11, STK33, TNNT2

Column: JCLA-35-e24031-s001.xlsx-Methylation_level-Unnamed_9; JCLA-35-e24031-s001.xlsx-Methylation_level-Unnamed_17
Caption: DMGs led to the identification of 23 common DEGs‐DMGs (Figure 2F and Supplementary File **S1**)  Supplementary Material  Click here for additional data file
Genes (22): BST2, CAPS, E2F2, ERMP1, ERP27, FAM161B, FCRLB, GAL3ST4, GGT6, GSTM3, KCNJ1, MS4A6A, MUC1, ONECUT1, OTUB1, PDE1A, PNP, SCNN1A, SLFN11, SUSD4, TLNRD1, ZBTB17

Column: JCLA-35-e24031.nxml--ID
Caption: were obtained using the LASSO regression, including CCNB2, CDKN1C, CTSH, E2F2, and ERMP1 (Table **3**)  Five optimized DEG‐DMRs obtained using LASSO arithmeticHazard Ratio (95%CI)CCNB2CDKN1CCTSHE2F2ERMP1
Genes (5): CCNB2, CDKN1C, CTSH, E2F2, ERMP1
